Paper: PMC13746373
Source: Rummagene, which extracts columns of genes from supplementary tables. Genes are given as human symbols even where the study used another organism, and not in the table's order.

Column: v1.xml-TABLE_1-Lines
Genes (13): MCAM, CALCOCO1, GTSE1, PCLAF, NTNG1, PDCD4, LAYN, RHOB, TNFRSF12A, CSPG4, CD109, DAG1, CASS4
